Paper: PMC6341564
Source: Rummagene, which extracts columns of genes from supplementary tables. Genes are given as human symbols even where the study used another organism, and not in the table's order.

Column: 12967_2019_1777_MOESM5_ESM.xlsx-Sheet1-genes_in_modules_positvely_corelated_with_protection_in_CD8_T_cells_of_ECs
Caption: which is consistent with DEG and GSEA analysis. Magenta and purple module (Additional file **5**)  Additional file 5. Genes in modules correlated with protection in CD8+ T cells (EC)
Genes (187): ACTR5, AGAP1, AKAP8L, ANXA2, ANXA5, ARHGAP8, ARID5A, ATG9A, B3GNT2, B4GALT1, BAZ2A, BCLAF1, BHLHE40, BMP8B, BOLA2, BST2, BTG3, BZW1, CALML4, CCNA2, CCNB2, CCNH, CCZ1B, CD38, CD6, CDK7, CDV3, CENPC, CHAF1A, CMC2, CNP, COQ10B, COX5A, CPT1A, CRY2, CSNK1D, CXCR3, CYP51A1, DDI2, DDX24, DDX52, DHFR, DNAJA1, DNAJB6, DNAJC3, DUSP10, DUSP4, DUSP8, EIF2AK2, ENC1, EPM2A, ETF1, ETV3, EZH2, FAM53C, FBRS, FBXO7, FOSL2, GABARAPL1, GGA2, GNS, HERC5, HLA-DQB1, HMGCS1, HNRNPH1, HNRNPUL1, HSPA14, HSPA5, ID1, IER5, IFI27, IFI35, IFI44, IFI44L, IFI6, IFIT1, IFIT3, IFRD1, IFT74, IL21R, ING2, IRAG2, IRF4, ITPA, JMJD6, JOSD1, KCTD2, KLRC1, KPNA2, LAP3, MADD, MAP1LC3B, MAPKAPK2, MAU2, MED27, MED8, MNDA, MRPL22, MTAP, MTMR14, MX1, MX2, MYLIP, NELL2, NFKB2, NOP10, NR4A3, NRAS, NSF, NUP58, OAS1, OAS2, ODC1, OSTM1, OTUB2, PAFAH1B2, PCIF1, PDE4B, PDZD8, PIGF, PIK3R1, PLSCR1, PLXDC1, PLXND1, PMAIP1, PODXL, PPP1R16B, PPP2CA, PRR13, PRRC2C, PTS, RAB5C, RAB8B, RAD52, RBM4, RBX1, REL, RIT1, RLF, RNF125, RPF1, RPN1, RSAD2, RUNX3, RWDD1, SAR1A, SEMA4A, SERTAD2, SETD3, SKAP2, SKIL, SLC25A17, SLC25A32, SLC7A5, SMAD7, SMC2, SMG5, SNX27, SPATS2L, SPIDR, STAT5A, TACC1, TFEC, TGFB1, THUMPD2, TLE3, TMT1A, TNFSF10, TOP1, TP53BP2, TSC22D2, TUBA4A, TUBB2A, TXNDC9, UAP1, USP18, VPS37B, WDR76, XPO4, YBX3, YES1, ZBTB43, ZC3H12A, ZFYVE16, ZKSCAN7, ZNF212, ZNF281

Column: 12967_2019_1777_MOESM3_ESM.xlsx-Sheet1-Unnamed_1
Caption: transcriptome by MetaDE package. 115 DEGs were identified in CD8+ T cells (Additional file **3**)  Additional file 3. DEGs in NPs compared with PPs in CD8+ T cells
Genes (102): ADGRG1, AIM2, BARD1, BST2, CBX7, CCNA2, CCNH, CCR5, CCR7, CD38, CD9, CENPU, CHI3L2, CMPK1, CREBBP, DDX60, DSC1, EEIG1, EIF2AK2, FANCL, GADD45A, GBP1, GPX4, HERC5, HERC6, IFI16, IFI27, IFI35, IFI44, IFI44L, IFI6, IFIT1, IFIT3, IFITM1, IFITM3, IFRD1, IGH, IGK, IRF7, IRF9, ISG15, JAK2, JCHAIN, KLF9, LAMP3, LAP3, LGALS9, LMNA, LRIG1, LY6E, MNDA, MX1, MX2, NDC80, NELL2, NMI, NUSAP1, OAS1, OAS2, OASL, OAT, PALM2AKAP2, PCLAF, PDE4B, PIK3IP1, PLSCR1, PLXDC1, POU2AF1, PPBP, PRKAR2B, PRSS23, PSMA4, PSME2, PTGER4, RIGI, RPS5, RRM2, RSAD2, SAMD9, SCO2, SESN1, SLC7A5, SMAD7, SP100, SP110, SPATS2L, SPOCK2, STMN1, TAP1, TARP, TGFB1, TGIF1, TRIM22, TRIM5, TYMP, UBE2L6, UNG, USP18, XAF1, ZBTB10, ZNF91, ZWINT

Column: 12967_2019_1777_MOESM3_ESM.xlsx-Sheet3-Gens_Symbol
Caption: transcriptome by MetaDE package. 115 DEGs were identified in CD8+ T cells (Additional file **3**)  Additional file 3. DEGs in NPs compared with PPs in CD8+ T cells
Genes (71): AIM2, BARD1, BST2, CCL3, CCNA2, CCNE1, CCR5, CD38, CENPU, CHI3L2, DDX60, EIF2AK2, GBP1, HERC5, HERC6, IFI16, IFI27, IFI35, IFI44, IFI44L, IFI6, IFIT1, IFIT3, IFITM1, IFITM3, IGK, IRF7, ISG15, JAK2, JCHAIN, KRT24, LAMP3, LAP3, LGALS9, LMNB1, LXN, LY6E, MIS18BP1, MX1, MX2, NDC80, NMI, NUSAP1, OAS1, OAS2, OASL, OXR1, PABPC1, PALM2AKAP2, PCLAF, PLSCR1, POU2AF1, PRSS23, PSME2, RIGI, RNF8, RRM2, RSAD2, S100A9, S100P, SAMD9, SCO2, SP100, SP110, SPATS2L, TBC1D31, TYMP, UBE2L6, UNG, USP18, XAF1

Column: 12967_2019_1777_MOESM2_ESM.xlsx-Sheet1-Unnamed_1
Caption: 11.5 software (Agilent Technologies, Santa Clara, CA). The background subtraction, normalization, and log base **2**  Additional file 2. DEGs in NPs compared with PPs in MADNT
Genes (100): ACTN1, AIM2, BACH2, BARD1, BST2, CBX7, CCL3, CCNA2, CCNE1, CCR5, CD38, CD9, CENPU, CHI3L2, CHPT1, CMPK1, DDX60, DSC1, EIF2AK2, EIF3L, EIF4A3, GBP1, GPX4, HERC5, HERC6, HSPH1, IFI16, IFI27, IFI35, IFI44, IFI44L, IFI6, IFIT1, IFIT3, IFITM1, IFITM3, IFRD1, IGK, IRF7, ISG15, JAK2, JCHAIN, KRT24, LAMP3, LAP3, LGALS9, LMNA, LMNB1, LRIG1, LXN, LY6E, METTL9, MIS18BP1, MX1, MX2, NDC80, NMI, NUSAP1, OAS1, OAS2, OASL, OXR1, PABPC1, PALM2AKAP2, PCLAF, PLSCR1, PLXDC1, POU2AF1, PPBP, PRKAR2B, PRKRA, PRSS23, PSME2, PTGER4, RIGI, RNF8, RPL10A, RPS7, RRM2, RSAD2, S100A9, S100P, SAMD9, SCO2, SLC7A5, SP100, SP110, SPATS2L, SPOCK2, TBC1D31, TGIF1, TYMP, UBE2L6, UNG, USP18, VPS51, XAF1, ZBTB10, ZNF395, ZNF91
